Paper: PMC7877841
Gene lists read by software from the paper's tables and supplementary files (Rummagene). Names were converted to human gene symbols, whatever the organism studied; row order is not kept.

Column: CTS-14-75.nxml--Tumor_target
Caption: word “T‐cell bispecific” and its variations in literature and on ClinicalTrials.gov (up until December **2**)  Summary of TDBs in clinical trials for solid malignanciesPSMAHER2B7‐H3CEADLL3EGFRvIIIEpCAMGD2GPC3gp100gpA33MUC1MUC16MUC17P‐cadherinPSCASSTR2
Genes (8): IL3RA, GPRC5D, CLEC12A, FLT3, CD19, CD38, CD33, TNFRSF17

Column: CTS-14-75.nxml--Tumor_Target
Genes (10): PSCA, PMEL, GPC3, MUC17, DLL3, FOLH1, MUC16, MUC1, SSTR2, ERBB2
